Gene lists read by software from the paper's tables and supplementary files (Rummagene). Names were converted to human gene symbols, whatever the organism studied; row order is not kept.

Genes (14): CCNL1 DKK1 GATA2 HAVCR1 MUC15 NAMPT PNRC2 PSG1 RAB15 SSX1 TAF9B TMEM109 VAV3 XAGE3
Column: 12885_2019_Article_5928.nxml--Gene_symbol
Caption: After knockdown of ESR2 gene in HEC-**1**  Results from Affymetrix GeneChip 2.0 analysis: Genes with altered expression 72 h after knockdown of ESR2 gene in endometrial HEC-1A and RL95/2 cancer cells (cutoff value: 2.0, p < 0.05)HEC-1A cellsSSX1NAMPTGATA2HAVCR1FOLR1/ FRCCNL1RAB15TMEM109TAF9BRL95/2 cellsVAV3PNRC2DKK1XAGE3MUC15PSG1

Genes (6): ACTB CCNL1 DKK1 ESR2 NAMPT VAV3
Column: 12885_2019_5928_MOESM1_ESM.docx-0-Gene
Caption: Micro Kit (Qiagen) according to manufacturer’s protocol. RNA analysis was performed as described earlier [**1**]  Table S1 Primers used for RT-qPCR analyses. (DOCX 14 kb)

Paper: PMC6664594
